Paper: PMC12138028
Gene lists read by software from the paper's tables and supplementary files (Rummagene). Names were converted to human gene symbols, whatever the organism studied; row order is not kept.

Column: ERJ-01349-2024.nxml-TABLE_2-Unnamed_0
Genes (7): SFTPD, GDF15, GCHFR, CDCP1, WFDC2, SFTPB, SFN

Column: ERJ-01349-2024.nxml-TABLE_3-Unnamed_0
Genes (16): TREM1, CDCP1, PLAT, WFDC2, TNFSF13B, CCL17, MFAP5, SCGB3A1, CXCL11, ICAM5, CCL19, CCL22, SFTPB, CBLN4, GDF15, CCL18
